Paper: PMC5058693
Source: Rummagene, which extracts columns of genes from supplementary tables. Genes are given as human symbols even where the study used another organism, and not in the table's order.

Column: oncotarget-07-30461-s002.xlsx-Feuil1-GeneName
Caption: in premiRNA-375 transfected Nthy-ori 3-1 cells and up-regulated in the antagomiR-375 transfected TT cells (**Suppl. Table 2**)
Genes (20): DRAM1, HKDC1, MEST, MATN2, GPD1L, MAT2B, GEM, SYNJ2BP, ASPH, SYT2, KIAA1191, ACSL3, EIF2S1, SFRP1, HSP90AA1, WBP1L, XPR1, PRKCH, SEC23A, MRPL19
